Gene lists read by software from the paper's tables and supplementary files (Rummagene). Names were converted to human gene symbols, whatever the organism studied; row order is not kept.

Genes (6): IRF4, IRF5, SOCS1, SOCS3, STAT1, STAT6
Column: 41598_2017_Article_3780.nxml--Genes
Caption: and SYBR chemistry using LightCycler® 96 machine (Roche) using the following primer sequences (Table **2**)  Primer sequences used in rRT-PCR experimentsSTAT1ReverseSTAT6SOCS1IRF5SOCS3IRF4

Paper: PMC5471192
